Paper: PMC6426883 (part 4 of 4)
Gene lists read by software from the paper's tables and supplementary files (Rummagene). Names were converted to human gene symbols, whatever the organism studied; row order is not kept.

Column: 41598_2018_38057_MOESM3_ESM.xlsx-Sheet1-Unnamed_194
Caption: Dataset 2
Genes (39): CNIH3, LHFPL3, KCMF1, SPINK7, CHST4, MIDN, PLCXD2, CEMIP, GRTP1, NABP1, ADORA2A, CLEC19A, AP3B1, GPR153, RALBP1, TRIB3, GPR65, VAV2, LAMC1, ATXN7, FAM153A, STMND1, TMCC1, ACVR2B, VPS37C, FLNC, TMEM178B, TRIM67, CASP7, BATF2, GCSAML, ZNF662, OIP5, DNAJB12, CMTM6, RXRA, RASGRP4, CLEC4F, NEK7

Column: 41598_2018_38057_MOESM3_ESM.xlsx-Sheet1-Unnamed_195
Caption: Dataset 2
Genes (37): RBBP4, NRG3, RHOF, VPS37A, PRAMEF1, DGKI, LRRC73, KLHL36, LIFR, THEM4, SETD1A, PAK6, PABPC1L2A, GNB1L, TPM3, LHFPL2, ANP32B, CPA4, KCTD12, RSL24D1, KRTAP9-8, EMCN, ACVR2A, FBXO36, ADAM11, TRIM61, CASP8, FBXW11, MELTF, IL13RA1, CHMP3, GLO1, DNPH1, ZFP36L1, MIOX, TOR1AIP1, PAFAH1B2

Column: 41598_2018_38057_MOESM3_ESM.xlsx-Sheet1-Unnamed_196
Caption: Dataset 2
Genes (36): RAD23B, PAK3, CSMD1, PATE2, RPF1, DGKH, MATCAP2, TMOD3, PDE4DIP, CHFR, MAP2K3, FCRL5, ASPNAT, IL17RD, SEC61A2, PHETA2, SCIN, ADAM10, OCM2, GOLGA8R, HTR1B, DIDO1, SMIM13, TIMELESS, BCORL1, PDE5A, SELENOI, AMOTL1, LIG3, RRM2B, CD82, KIRREL1, PAFAH1B1, ALDH5A1, PUF60, USP4

Column: 41598_2018_38057_MOESM3_ESM.xlsx-Sheet1-Unnamed_197
Caption: Dataset 2
Genes (38): INAFM2, CDCP1, RUVBL1, ACOT11, TUT7, CHST3, EP400, SEC61A1, NRG4, PAK2, KRTAP2-1, CLRN3, DAZAP2, PIK3CA, TRIB1, ZBTB18, CCDC47, MCTP2, SNAPC3, RNF103-CHMP3, RASGRP3, FBXO34, RHOC, RBBP5, FCRL4, TMEM178A, ATP1B1, DNAJB14, TARS1, TMEM178B, ANKRD53, WWC2, SLC36A3, PALS1, KCMF1, SRD5A2, RMDN3, NOTCH2

Column: 41598_2018_38057_MOESM3_ESM.xlsx-Sheet1-Unnamed_198
Caption: Dataset 2
Genes (38): CYP4F22, SELENOS, USP50, ISYNA1, ZNG1E, BRD9, MXD3, BCL7A, PIANP, GIMAP1, RHOA, BPNT2, PPP1R12B, MAP2K4, TRIB2, ITPK1, CHMP6, RBBP9, DIPK1C, CNEP1R1, LHFPL1, URM1, SWAP70, RBPMS, CALHM1, LOX, IRF2BP2, MICB, CUL5, ZNF99, SRD5A1, TRPS1, TMEM178A, TTC7B, GDAP1, FBXO32, SH2D5, ASB8

Column: 41598_2018_38057_MOESM3_ESM.xlsx-Sheet1-Unnamed_199
Caption: Dataset 2
Genes (38): GFRAL, SDHC, BRI3, DAP3, DIPK1A, CASP3, CHMP7, ZBTB14, ASB6, SRD5A3, VPS9D1, BCL7C, ERCC6L2, EIF1B, PAX3, GP6, SNX30, LRRC26, PHF21A, WSCD1, NDUFV3, FBXO33, CLEC16A, UCHL5, DNAL1, IPMK, GDAP2, USP3, RUMY2, SH3GLB1, ST6GALNAC3, ACOT13, GIMAP2, ATAT1, AMD1, ZNF106, SPATC1, SNRPB2

Column: 41598_2018_38057_MOESM3_ESM.xlsx-Sheet1-Unnamed_200
Caption: Dataset 2
Genes (36): KCTD15, SPICE1, WSCD2, KRT23, ADGRV1, IL17RA, ANKRD52, GOT2, KRTAP11-1, CCER1, SLC35E2B, COL27A1, DHDDS, BDP1, FAM229B, IPMK, WNT1, KBTBD3, PHF21B, PLEKHA2, EPM2A, BCL7B, RUMY1, TICRR, CHMP5, FOSL2, ADAMTS5, FBXO31, ITGA8, CUL3, TRMT10A, TTC7A, ASB7, TLR8, SNX31, SERPINB9

Column: 41598_2018_38057_MOESM3_ESM.xlsx-Sheet1-Unnamed_201
Caption: Dataset 2
Genes (37): PEAK1, KCTD16, BICDL1, WASF1, FOXN4, BICRAL, CNTNAP5, KMO, ASB4, GIMAP6, SMURF1, ADAM19, G6PC2, PAX6, RHOB, CAMSAP1, GLB1L2, WNT2, NOP2, CD302, SMIM15, TPM1, HVCN1, PLEKHA5, RALGAPA2, SLC38A1, ADI1, FAM117B, ZBTB10, SPACA3, CLRN1, ADAMTS2, NPTN, GOLGA8K, COX20, KBTBD4, RGS17

Column: 41598_2018_38057_MOESM3_ESM.xlsx-Sheet1-Unnamed_202
Caption: Dataset 2
Genes (38): RGS19, DIO2, CNTNAP4, PAX5, ADAM18, TBKBP1, SON, KLHL30, LRATD1, RAD51D, ANKRD9, NEUROD2, CAMSAP2, GOLGA8J, P2RY10, TOLLIP, WNT3, PLEKHA3, FOXN3, NATD1, SWSAP1, TLR6, ZNF324B, FAM117A, DCDC1, ADAMTS3, ITGA5, ASB2, LPP, KBTBD2, AZIN1, MEST, GPR156, GRIP2, AGTPBP1, CD200R1L, OTUB2, CSGALNACT2

Column: 41598_2018_38057_MOESM3_ESM.xlsx-Sheet1-Unnamed_203
Caption: Dataset 2
Genes (39): ZNF90, TTC23, FAM174B, ANAPC7, EPB41L4B, QKI, LARP4B, PSTPIP2, AK2, MARF1, MAVS, ANKRD50, DNAH2, ASB1, SMIM21, PPP1R15B, NOP9, AKR1C4, LRCH1, RBMS1, DYRK1A, CD99, POLDIP2, PPT1, EMG1, NUDT16L1, SLFN13, TRMT10B, TLR5, FRMD4A, NEUROD4, GMFB, SMIM19, KBTBD8, CEACAM7, WASF3, FBF1, SNX29, ZNF385B

Column: 41598_2018_38057_MOESM3_ESM.xlsx-Sheet1-Unnamed_204
Caption: Dataset 2
Genes (39): COL15A1, DYNLT5, TTC22, VGLL2, SMARCE1, UQCRFS1, LPAR1, GOLGA8M, THOC2, FOXN2, SNAI2, WNT4, AP2B1, POLDIP3, RBMS2, RNF8, LIN28B, FAM91A1, AK3, SLFN11, UGT2B7, SERPINB8, FRA10AC1, SNX27, ZMAT2, EMILIN2, ANKIB1, NEUROD6, YAE1, S100A1, ISM2, EHF, NME6, SPACA1, ADAM17, PTPRD, TIGAR, SP1, BAALC

Column: 41598_2018_38057_MOESM3_ESM.xlsx-Sheet1-Unnamed_205
Caption: Dataset 2
Genes (38): PALM2AKAP2, ZMAT3, SP8, PCDHB7, IVNS1ABP, MLXIPL, ITPRIP, MBTD1, TMEM200B, ASAP1, AKR1E2, ANKRD66, MRI1, PAX2, LARP4B, AICDA, CDH22, RAB7B, ZNF93, HINT3, KASH5, PLCXD3, SLC47A1, ADRB3, SPACA9, MS4A7, SPIB, KDM7A, MSL2, LEMD3, NPIPA2, AGR3, PLEKHA7, THOC5, SHISAL1, LRRFIP2, SPINK9, RNF24

Column: 41598_2018_38057_MOESM3_ESM.xlsx-Sheet1-Unnamed_206
Caption: Dataset 2
Genes (38): SPPL2B, PLEKHA8, PAX1, TBK1, LONRF3, KNCN, LRRFIP1, AK4, SPATA6L, SPECC1, TXNRD3, IER5L, SP7, ZFP69B, KIF18B, ZNF549, JAM2, KIAA1755, COX19, CCDC157, PYGO1, FRMD4B, VGLL1, RNF4, PSPC1, TNNT1, PTPRB, ADAMTS9, CEP192, RBMS3, LRRC27, GLIPR2, RPL31, HSD17B14, SNAP47, GMEB2, TCAIM, LDB3

Column: 41598_2018_38057_MOESM3_ESM.xlsx-Sheet1-Unnamed_207
Caption: Dataset 2
Genes (38): OLFM4, ASB15, MIB1, CARD19, LRCH3, JAM3, GPATCH2L, ATP6V1C1, CEACAM6, INHBB, SEZ6L, TOM1L2, LRATD2, GPRASP3, BACE1, UQCC3, CWC25, BECN1, CXCL11, ARPC1A, TLR4, DBF4B, MAML1, TIPE1, CCDC50, RPP25L, FURIN, ZNF548, LRRC28, SYNGAP1, SYNDIG1L, PTPRC, DMKN, TXNRD1, EDAR, FAM91A1, LONRF2, SULT4A1

Column: 41598_2018_38057_MOESM3_ESM.xlsx-Sheet1-Unnamed_208
Caption: Dataset 2
Genes (37): UBA6, DPY19L1, PYGO2, ATAD1, SSH2, SGCZ, MYT1L, FAM169A, NDN, HSD17B13, CPSF7, DLL1, FFAR4, VGLL4, TAF7L, ADAMTS6, FAM156B, PPEF1, MMS22L, CFAP44, SAMD4B, CXCL12, GTPBP10, BACE2, TMEM221, ADAM12, TANC2, FTSJ1, PIWIL2, CLEC18A, ATP6V1C2, LIN28A, GOLGA8O, UQCC2, PTPRA, AKT2, NME9

Column: 41598_2018_38057_MOESM3_ESM.xlsx-Sheet1-Unnamed_209
Caption: Dataset 2
Genes (38): KNCN, TMEM62, STAT5A, RBM33, TIMP2, RPL34, UQCC1, STK24, LRP3, ADTRP, COX15, INHBC, NR4A3, KLHL42, CC2D2B, DNAJB11, SLC9B2, CASP8AP2, AK9, NRG4, PNPT1, PNRC1, TOX, DPY19L3, ITPKC, SLCO1A2, TLR2, BCAR3, AKT3, TATDN3, NR2C2, VCF2, IDH3A, CARMIL1, RHOJ, STRN3, FAM156A, ZNF546

Column: 41598_2018_38057_MOESM3_ESM.xlsx-Sheet1-Unnamed_210
Caption: Dataset 2
Genes (39): TMEM200C, DAOA, ZNRF1, VGLL3, ONECUT2, PLAA, IFNAR1, THBS2, ATAD3C, FRMD3, USP35, FKBP5, STK26, PAX8, ZNF544, PIN1, AKT1, GNG2, RSPRY1, VWA3A, STAT5B, ARHGEF11, UBA5, FYCO1, NONO, GOLGA8N, BAG4, SPATC1, TIMP3, ASS1, TRPC5, HSD17B12, SSH1, NRIP2, CPSF6, CEACAM8, STK17A, VCF1, RIC3

Column: 41598_2018_38057_MOESM3_ESM.xlsx-Sheet1-Unnamed_211
Caption: Dataset 2
Genes (39): ZNF655, B4GALT2, INHBE, PIN4, TRIM58, BAG5, GOLGA8B, HELZ, TMEM154, NR2C1, REG4, CTAG1A, STK17B, PAX7, GOLGA6L9, COQ9, MTERF1, UTP15, TERB1, UFL1, RAPH1, RHOV, PLXDC2, KCNK9, ANKRD6, RAB7A, ZNRF3, CARD16, TRPC6, NRIP1, SLC15A4, CNP, SLC9A2, PNRC2, LRP8, TEAD1, COX18, SLF2, IPPK

Column: 41598_2018_38057_MOESM3_ESM.xlsx-Sheet1-Unnamed_212
Caption: Dataset 2
Genes (39): ZNF654, COQ7, IVD, GNG4, TOMM70, USP36, GUCY2D, TRPC3, MLYCD, NRIP3, GREB1, GNA13, GOLGA8H, HTR2C, TEAD3, SLC41A1, LINC02210-CRHR1, BTBD1, SLC9A4, ABCA13, DNASE1L2, LRP6, CCDC85C, ZNF793, SELP, INSIG2, RAF1, ISG20, KIAA0319, HS3ST3B1, TATDN2, TMEM18, ADGRE2, RNF146, GPANK1, TRMT61A, MIDN, RIC1, SMCR8

Column: 41598_2018_38057_MOESM3_ESM.xlsx-Sheet1-Unnamed_213
Caption: Dataset 2
Genes (37): IFFO2, HTRA3, ADIG, UGT1A1, ZNF2, RBM17, FYRD1, ATPSCKMT, CBLN3, FAABTP, GOLGA6L6, PHKG2, ZNF792, PCDHGB7, RSKR, PAX9, BLMH, PDE6B, WWC2, LRRC20, FRMD6, HTR2A, RHOQ, INSIG1, RNF145, GTSE1, NUP160, WDTC1, ZNF652, CECR2, ADTRP, ENO4, ACP3, H1-0, DIAPH1, CLEC7A, SNX24

Column: 41598_2018_38057_MOESM3_ESM.xlsx-Sheet1-Unnamed_214
Caption: Dataset 2
Genes (39): TOR4A, PLD5, MICOS10-NBL1, HMGCS1, TIMM50, SLITRK2, ZNF512B, DOK6, ABCD2, SMIM21, BSDC1, PARM1, BICD1, TMEM156, TRA2B, IGF2BP1, GCSH, DDX3Y, GOLGA6L4, MTM1, SNX21, ZNF3, IL17RD, DAP, VIPR1, JADE1, CLASP1, SLC9A6, LYRM1, ADGRE5, ARPIN, TCTA, CELF1, ARHGEF10, BRWD1, ZNF540, NUTF2, FAM168B, BAG3

Column: 41598_2018_38057_MOESM3_ESM.xlsx-Sheet1-Unnamed_215
Caption: Dataset 2
Genes (38): CLASP2, TMEM121B, TRAPPC13, DDX3X, PAPLN, TMEM158, NKD1, GNG7, RNF112, SLC46A1, CDCA7L, RAB27B, TPR, WHAMM, SNX22, FRMD8, DOK7, BICD2, TRIM56, MIMS2, AHNAK, USP37, TMEM59, DIAPH3, FAM168A, BRWD3, SREK1, MSS51, HTRA1, FLT1, NACC2, RBM14, IHH, GDAP1L1, CNN3, SLC38A10, KRTDAP, IHO1

Column: 41598_2018_38057_MOESM3_ESM.xlsx-Sheet1-Unnamed_216
Caption: Dataset 2
Genes (37): UGP2, TOX, SLITRK4, KIR3DL2, BTBD3, RAD54B, SPN, JADE2, PTCD3, ZSCAN2, TSTD3P, KIAA0513, ARHGEF12, SLC9A7, SELENOK, PALD1, FLT4, GPR176, MIMS1, CD300LB, OSGIN2, PCDHGB6, RNF149, DACT2, UBR3, HSPA14, PLD6, FAAH2, CELF2, VIPR2, CYBRD1, LYRM2, SPACA9, CCDC152, IGF2BP2, DDX46, CTAG1B

Column: 41598_2018_38057_MOESM3_ESM.xlsx-Sheet1-Unnamed_217
Caption: Dataset 2
Genes (36): SNAP47, TBL1Y, WNT11, PXMP4, CELF3, COX11, RNF114, HNRNPA1, HMMR, RASGRF2, BOC, VEPH1, TIFA, ABCD3, DDX42, AIMP2, LST1, DHCR24, NACC1, HSPA13, TSTD2, GOLGA8A, SLC9A8, ATE1, GPSM1, CIBAR2, MIGA1, RGS2, CDK11A, HAUS2, CASTOR2, ARHGEF15, CEACAM7, PLD1, BTLA, SNX20

Column: 41598_2018_38057_MOESM3_ESM.xlsx-Sheet1-Unnamed_218
Caption: Dataset 2
Genes (37): RPL35, LYRM7, GPSM2, FGFR4, PEDS1-UBE2V1, FAM114A1, KRT38, NEMP2, ORC5, ANKRD62, DYNLT1, KAZN, UMAD1, TRIM52, FHL1, PHKA1, USP38, MRTO4, PTCD1, CCDC150, DCBLD1, NCOR1, LCMT2, BAG1, APBB2, SIRPB2, LRRK2, POLR2J3, ALDH6A1, COX10, GRK6, TM9SF3, MAP2K7, HOPX, EYA1, RGS3, SLITRK6

Column: 41598_2018_38057_MOESM3_ESM.xlsx-Sheet1-Unnamed_219
Caption: Dataset 2
Genes (39): ISL1, GDE1, CELF4, WAC, SPTSSB, CDPF1, FILIP1, EYA3, IL36RN, CHRND, LPAR5, UGT3A1, CNTLN, B4GALT1, ARRB1, RPL37, CNNM2, RGS1, ZNF286A, MRFAP1L1, LY6G6C, YEATS2, NEO1, KLHL18, CCDC25, NOS1AP, MACO1, CARNMT1, ARHGEF17, DCBLD2, ACSM2A, MIGA2, AEBP2, HNRNPA3, SGTB, SLC9A9, ORC4, ZCCHC2, CD300LG

Column: 41598_2018_38057_MOESM3_ESM.xlsx-Sheet1-Unnamed_220
Caption: Dataset 2
Genes (38): TMED7-TICAM2, APBB1, TCAF2, DENND4A, FGFR2, ANKRD63, LRTM2, MAP2K6, NF1, OLIG3, RIMBP2, BTN2A2, CD209, RANBP3, BCAS2, HMMR, KLHL14, MIA2, FAM20B, ABRA, OASL, CNNM3, SNRNP200, ARHGEF10L, CHRNG, DYNLT3, TCF7L2, PECAM1, NRARP, FASLG, POLR2J2, USP31, KIF5C, UBR7, ANKS1A, PLEKHO2, PDE6G, SNX18

Column: 41598_2018_38057_MOESM3_ESM.xlsx-Sheet1-Unnamed_221
Caption: Dataset 2
Genes (38): SKAP2, MGLL, SPIRE1, SRP72, UBAP1, TCAF1, CELF6, USP32, RAPGEFL1, NT5C1B-RDH14, MBL2, HM13, CNNM4, C1GALT1, ANAPC1, RBM18, CCDC149, RNF111, SIRPB1, SPTSSA, OR51E2, FAM20A, CCDC43, MYO10, LAMTOR1, KRABD4, GLP1R, SMN2, POLM, PPME1, BTN2A1, GID4, KDM4B, FUNDC2, MFSD8, TTC33, CABS1, DENND4C

Column: 41598_2018_38057_MOESM3_ESM.xlsx-Sheet1-Unnamed_222
Caption: Dataset 2
Genes (36): EXD2, SLC36A1, DEXI, LAMTOR3, NADK2, FATE1, SNX19, AUTS2, CHCHD10, GOLGA3, LINGO2, BCKDHB, KIF5B, LCA5, SLC67A2, ACSM2B, PCDHGB3, MRAP2, KANK4, NEMP1, FEM1A, GOLGA7B, TCEANC, HDX, TPPP, CARMIL1, FAM167A, ZNF532, ARHGEF26, ERBIN, FHL5, EYA4, CDC123, COLGALT2, ANKS1B, CHRNE

Column: 41598_2018_38057_MOESM3_ESM.xlsx-Sheet1-Unnamed_223
Caption: Dataset 2
Genes (39): MYBBP1A, LRRC58, BAALC, DDRGK1, LPIN1, CCDC40, ZNF530, CCN4, GOLGA1, FAM199X, ERO1A, BTBD7, RSBN1, TOR4A, HMG20A, RPGR, TMT1A, RSL1D1, MUC5B, CD200, CNTN5, RBM19, SYNJ2, GPR179, LRRTM4, MYEF2, OBI1, ZFC3H1, USP33, CERS3, SGMS1, THRB, NAGA, GPR146, SMN1, KLHL15, DUT, TSPAN33, MAGEA2B

Column: 41598_2018_38057_MOESM3_ESM.xlsx-Sheet1-Unnamed_224
Caption: Dataset 2
Genes (38): IGF2R, GOLGA7, CAMK4, WSB2, GCSAM, CDK11B, COPS3, SUGP2, NUFIP2, ENTREP2, LZTFL1, LINGO4, ERO1B, RGS8, NOS1, CCN5, LPIN2, MMP3, EXOG, RPS10-NUDT3, SGMS2, DTNBP1, GPR88, ARHGEF25, LHFPL6, NUP62, BAZ2B, SPIDR, ZNF786, CD300LB, PCDHGB2, SNX16, BNC2, DIS3L2, DBH, WWOX, GCNA, UNC45B

Column: 41598_2018_38057_MOESM3_ESM.xlsx-Sheet1-Unnamed_225
Caption: Dataset 2
Genes (38): MPC1L, GPR85, HSPA1L, BSPRY, RPL22, TTC38, PLA2G6, TBX5, SLC2A4RG, ARID2, EYS, PARD3B, FSD1L, ARHGEF19, MAPK1IP1L, GALNS, RBM3, ANKRD37, BTBD9, EHBP1, A4GALT, BCL9, LPIN3, SH2D7, ARID3B, PPP1R14C, CCDC7, BNC1, USB1, CCDC148, SORBS2, CCDC69, CERS5, R3HCC1, MCCD1, ZNF785, USP34, SHISA7

Column: 41598_2018_38057_MOESM3_ESM.xlsx-Sheet1-Unnamed_226
Caption: Dataset 2
Genes (35): HGSNAT, MED9, RGS6, SYNJ1, ANKUB1, FGF17, SLCO1C1, AGFG2, RBM4, NALF2, SUMO3, ADAT1, SLC2A1, EI24, CCDC33, NUP153, TSPEAR, UBFD1, GID8, CHIC2, RNF212, SLC36A3, WFDC8, YTHDC2, SORBS1, SCAF8, ZNF691, TBX4, RAB3GAP2, RNF19B, PC, ZNF783, PEX2, PAPLN, CLEC19A

Column: 41598_2018_38057_MOESM3_ESM.xlsx-Sheet1-Unnamed_227
Caption: Dataset 2
Genes (35): LILRA4, PID1, RSPH1, DDX59, NLRC5, SDK1, ZNRF1, RNF214, FANCI, GPR83, COPS2, ZZEF1, DHRS13, HEPH, DLK1, MYADML2, MDGA2, FAM228A, G6PC1, CCDC6, B9D1, MMP8, VAX1, CD300LG, IFT80, AHI1, ARHGEF28, WWP2, PRXL2B, SLC2A3, SLC36A2, HNRNPAB, TMEM213, PACRGL, BIRC6

Column: 41598_2018_38057_MOESM3_ESM.xlsx-Sheet1-Unnamed_228
Caption: Dataset 2
Genes (36): PMP22, GTF2H1, MYO16, CBLL2, GPCPD1, SYNM, GPR84, DIMT1, CIAPIN1, ADGRF1, IFT22, CPD, ZNF354A, SORBS3, ZNRF3, NLRC3, DKK1, LRRC73, UVSSA, NTMT1, KLHL17, PLAUR, ABHD15, CAVIN4, UFM1, R3HCC1L, CHIC1, COA4, PPP6C, AGFG1, TP53TG3, CERS6, QTMAN, RNF213, DDX55, EMCN

Column: 41598_2018_38057_MOESM3_ESM.xlsx-Sheet1-Unnamed_229
Caption: Dataset 2
Genes (37): TMEM97, CCDC85C, MOB1B, AGRN, BCL3, SRP68, NCR3LG1, MAT1A, RAB11A, PLG, PIANP, MTUS1, MED6, SLC2A4, IL24, RHOT1, SAYSD1, ME2, MMUT, TAF9B, MDGA1, KLHL11, SART1, FGF19, FAM107B, ACTC1, DDX54, RGS11, LRRC55, IQCE, MKRN1, TBX2, ZNF354C, BIRC3, COA3, SETBP1, RBM7

Column: 41598_2018_38057_MOESM3_ESM.xlsx-Sheet1-Unnamed_230
Caption: Dataset 2
Genes (36): MID1, STPG1, IL27, RNF216, SART3, OSBPL8, ZNF641, TRDN, MEAK7, RCAN1, DPPA4, BCL2, CAPZA1, TOR1AIP2, CYP3A4, DKK2, FAM228B, ATXN1L, CABP7, CNTN1, SLC9A1, PDE7B, RAB3GAP1, SIAE, SPART, NAXD, CLDN2, VPS13C, LGR5, ITIH5, MYO1D, ABHD12, DDX51, LSS, FGF13, SLC2A5

Column: 41598_2018_38057_MOESM3_ESM.xlsx-Sheet1-Unnamed_231
Caption: Dataset 2
Genes (39): TMEM216, TMEM92, MSL2, COPS8, RNF217, SVOP, RAB22A, GTF2H3, DDX52, ABHD13, FGF12, CILP2, GORASP2, APBA1, MTURN, CLEC16A, MYO1B, PRLR, NDUFB8, FSD2, PDE7A, IQCJ, THSD4, GM2A, CDK8, STEAP3, MATCAP2, LGR4, MRO, UBA3, DKK3, PKD2, LRR1, LTO1, AKIRIN1, SLC38A7, COA3, NPC1, OTUD1

Column: 41598_2018_38057_MOESM3_ESM.xlsx-Sheet1-Unnamed_232
Caption: Dataset 2
Genes (37): GOLT1B, RAB9B, ZNF529, IQCH, CPED1, IRF4, RTCB, AKIRIN1, FBRSL1, RPF2, ATF1, TMEM167B, CDK6, VPS13A, RUNX1T1, DDX50, MYO1C, FAM153A, DCC, OTUD3, CNTN2, ZNF865, ABHD10, SNPH, PSMD8, SLC2A6, PRM3, BLCAP, SLC38A9, DOP1A, AFMID, USP27X, NSL1, FGF11, LY6G6C, SH3RF1, CHTOP

Column: 41598_2018_38057_MOESM3_ESM.xlsx-Sheet1-Unnamed_233
Caption: Dataset 2
Genes (37): GTF2H5, CNTN4, IRF1, SDK2, POP1, SLC2A8, WHAMM, SMKR1, PTCHD4, ZNF527, SDR42E1, POU2AF1, DOP1B, TCP10L, SPATA31D3, ASTE1, TMEM167A, GOLT1A, MID2, COA1, DDX60, SH2D5, MSL3, RNF125, EIF4A3, ALDH1A3, RTL6, MAFB, SLC25A19, LRRC4C, OSBPL7, FCMR, RABGEF1, YTHDF3, ZBTB47, PJA2, GPATCH2

Column: 41598_2018_38057_MOESM3_ESM.xlsx-Sheet1-Unnamed_234
Caption: Dataset 2
Genes (38): POLR2A, MZT1, SLC38A2, GPR161, XYLT1, PSMD9, POP4, ITPRIP, MAFG, CKS1B, GLP2R, NDUFS7, SLC48A1, RTL5, TMEM218, CHTOP, MCHR2, LOC102724200, ERN1, GSR, ZNF638, VPS13B, CORT, IRF2, TXNDC12, CNGA1, TAT, WFDC3, LY75, NDUFB6, SCGB1A1, RNF103-CHMP3, TSLP, AFG3L2, FBLN2, CHP2, TRIM44, ARHGAP39

Column: 41598_2018_38057_MOESM3_ESM.xlsx-Sheet1-Unnamed_235
Caption: Dataset 2
Genes (37): HTR3B, ZBTB46, NPFFR2, MACROD2, SYNJ2BP, PTGES3L, CARHSP1, AREL1, TIPARP, HFE, TRAPPC8, TOR1AIP1, CPM, CDHR3, SSC4D, CAMSAP1, MYRIP, TRIM45, PLA2G15, POLR2D, NUP50, DSG2, ITGA10, RETREG2, COA1, MYSM1, DTWD2, CNGA3, ACCS, AKAP13, COX20, HNRNPU, LAPTM4B, ADAT2, MAML3, GCC2, SLC38A4

Column: 41598_2018_38057_MOESM3_ESM.xlsx-Sheet1-Unnamed_236
Caption: Dataset 2
Genes (38): TM9SF2, DOK1, NDUFS5, OSBPL6, CPNE5, COX7A2L, ZBTB49, SLC8B1, PPP4R2, TPPP2, INSL3, GCC1, MET, LRRC69, MSL1, FAIM2, ALG10B, DCK, HCAR2, UGT1A5, PHAX, TRIM40, ESPN, TOM1, MTERF2, SPATA31D4, KHNYN, MAFF, PITPNC1, SWSAP1, IQCK, DTWD1, CAMSAP2, CFAP57, FAM217B, RPTN, NOC2L, BMPR2

Column: 41598_2018_38057_MOESM3_ESM.xlsx-Sheet1-Unnamed_237
Caption: Dataset 2
Genes (38): ZBTB43, ZFP69B, FANCM, SMIM10L1, F11R, KMT5B, AKAP10, PALM2AKAP2, CD177, FOXK2, SDR16C5, HNRNPR, RPL28, GFAP, CPNE4, POLR2E, ARHGAP35, CD109, TMEM219, RBL2, SLC8A3, CYP4F2, RABEP1, LVRN, TM9SF1, TTC23, COL14A1, HCAR3, ITGA11, PGPEP1, LASP1, BMP2K, PSMD5, GPANK1, ATG4B, SPOPL, HOXA11, SACK1G

Column: 41598_2018_38057_MOESM3_ESM.xlsx-Sheet1-Unnamed_238
Caption: Dataset 2
Genes (38): DDAH1, TMX4, IFNA16, GRM5, BRINP1, LDAH, FOXK1, STAC2, BPI, LY75-CD302, TXNDC16, NTN4, CPNE7, POLR2F, GOLGA6A, MTERF4, ZNF521, CYP4V2, UBA52, ARHGAP44, NDUFS2, OSBPL3, LZTS3, TATDN3, AKAP9, NDST1, RBM20, TTC22, EPG5, MKLN1, POTEB3, CEMIP2, GPATCH4, RYBP, CHID1, RCAN3, ZC3H8, ZMAT2

Column: 41598_2018_38057_MOESM3_ESM.xlsx-Sheet1-Unnamed_239
Caption: Dataset 2
Genes (39): NEDD4L, TECTB, CYP26B1, TNFAIP2, DYNLT5, SLC25A27, FANCA, CCDC191, CYP4F3, NGB, KIAA1549L, RBL1, CEACAM21, BCAT1, LPCAT3, HOXA10, RRAGD, USP30, CTNNBIP1, SLC9B2, NXPH1, R3HCC1, ENDOV, LDLRAD1, ATG4A, SYDE2, OAS1, ZNF587B, CDK2, MEF2A, ZC3H6, INKA2, UBE2L3, PARD6G, ADARB1, DOK3, ZMYND12, NFKB1, GOLGA6C

Column: 41598_2018_38057_MOESM3_ESM.xlsx-Sheet1-Unnamed_240
Caption: Dataset 2
Genes (36): UGT1A4, SIRAL2, OAS2, TXNDC17, NDUFS1, SYDE1, EEF2K, GGCT, B9D1, ATP5MGL, VPS26A, ADARB2, FRMD3, GOLGA6B, SYT16, IL11, IRF6, SHANK3, SLC4A10, PGA5, ZYX, SMOC1, SYNE3, TNFAIP3, CERS1, DCT, TMX3, WDHD1, LDLRAD2, ZBTB42, RPRD1B, SLC25A26, MAFK, VDAC3, BIVM, PCDHGA8

Column: 41598_2018_38057_MOESM3_ESM.xlsx-Sheet1-Unnamed_241
Caption: Dataset 2
Genes (39): ADM2, SYNE2, TATDN2, RBMXL2, MEF2C, VSTM2L, LDLRAD4, CCDC141, SLC25A29, NDST3, TCL1B, PNLIPRP3, ZBTB45, DCX, SCN4A, AIF1L, THRAP3, TMIE, UGT1A3, PNISR, CUEDC1, USP46, GRM4, XAF1, ATXN7L3B, ATMIN, HSPA1A, CERS2, SACK1B, FGFRL1, RAB6D, TNFAIP1, DOK4, ARHGAP42, GALNT14, LOC102724200, GOLGA6D, ATP11B, SYT15

Column: 41598_2018_38057_MOESM3_ESM.xlsx-Sheet1-Unnamed_242
Caption: Dataset 2
Genes (36): BASP1, IL15, RBMXL1, CA3, REEP3, VPS26B, CHRM2, TCL1A, TBL2, CCDC102B, ASCC3, DOK6, SYNE1, COL6A2, TMEM9, GGCX, EZR, KLF10, LTB4R, BCAT2, ZNF629, ATP11A, GALNT16, CLRN3, RBM47, SAXO1, COTL1, FANCE, KLHDC10, GPATCH8, CYP20A1, RBFOX1, SYT14, SRXN1, ZBTB44, ANKRD46

Column: 41598_2018_38057_MOESM3_ESM.xlsx-Sheet1-Unnamed_243
Caption: Dataset 2
Genes (35): OAS3, PRKAA1, RCC1, ANKRA2, SCN4B, MAGEB17, KBTBD13, SACK1A, TRAPPC13, RBFOX2, GRM7, FRMD6, CRKL, PCDHGA7, PPTC7, LGSN, KLHL29, PABPC5, DOK7, MAP3K15, ZNF627, DUSP19, RUMY2, REEP2, LDOC1, SEMA5A, PSPH, TMEM39A, CCDC77, SLAIN1, NFE2L1, CXXC5, MVK, SPDYE5, DHRS4L2

Column: 41598_2018_38057_MOESM3_ESM.xlsx-Sheet1-Unnamed_244
Caption: Dataset 2
Genes (39): CCDC134, RBM48, BET1L, ZNF284, RAB3B, SEMA5B, CBLL1, MYH15, FRMD8, CLEC12A, FYCO1, KBTBD12, MSMP, NUP58, MASP2, CXXC4, CEP97, IL19, OXER1, MEFV, TREML2, FRS2, MAGEB16, PRKAA2, ABCC4, SPECC1, ANKRD44, ALDH1A2, HERC3, LOC389831, COPS8, ZNF626, UGT1A9, RUMY1, LHX3, SRSF2, GRM6, PTPN20, TMEM38B

Column: 41598_2018_38057_MOESM3_ESM.xlsx-Sheet1-Unnamed_245
Caption: Dataset 2
Genes (36): ZNF778, SPATA6L, CREB5, IL16, VPS72, ZIC1, ZBTB41, PATL1, GALNT18, MRTFB, CDH11, SRSF3, MASP1, BCAP29, UHRF2, EFR3B, PNPO, CD2AP, UQCC3, ZNF625, ATP8A2, BEX4, KLF12, NANOS1, RBM14-RBM4, PTPN21, EFCAB13, CCDC186, CMKLR1, CLEC12B, ANKRD13C, ZNF282, KCTD2, FOXL2NB, UGT1A8, HERC2

Column: 41598_2018_38057_MOESM3_ESM.xlsx-Sheet1-Unnamed_246
Caption: Dataset 2
Genes (36): CAMK1D, SRC, PSMD10, DCTN5, KLHL25, PRKG2, KCTD3, RABL3, NRXN3, LAMA2, TCP10L, TPP1, NUP133, DDX18, SRSF6, TRAPPC2L, NUCKS1, EFCAB12, BRK1, OPHN1, ZNF281, UGT1A7, FAM156B, GSDMB, SYN3, RAB3C, ZNF624, CA7, RNF220, CYS1, EPHB2, RHBDD2, ZBTB40, ZPBP2, TTC39B, TRARG1

Column: 41598_2018_38057_MOESM3_ESM.xlsx-Sheet1-Unnamed_247
Caption: Dataset 2
Genes (38): ZNF496, EFCAB11, SHISA5, PSMD12, CLSTN2, SNRPD1, PAGR1, KIAA1328, IPCEF1, KLHL28, MYO1D, FAR1, SMDT1, NWD1, GOSR2, DDX11, ACAD11, AJUBA, SSC4D, DYDC2, CYB561A3, COL6A1, PCDHGA5, UHRF1, NECAB2, DICER1, OLIG3, ZNF776, CFAP206, GSDMA, CEP126, UQCC2, SYN2, UGT1A6, DCTN4, CA6, SLC25A20, WDR3

Column: 41598_2018_38057_MOESM3_ESM.xlsx-Sheet1-Unnamed_248
Caption: Dataset 2
Genes (38): TMEM201, LRRC37A, LRTM2, CA8, ZNF519, CCL8, ATP8A1, CDH13, OR13A1, ATF7, PSMD11, USP49, RHBDD1, CHKA, DCAF1, DYDC1, ZNF493, TMEM140, PDIA6, ANKRD13B, GPM6A, SLC52A1, KAZN, CPNE1, SIN3B, ZNF621, IL1A, ZNG1E, ELOA2, TSPAN14, PMEPA1, PDE11A, SRSF7, EPHA5, FKTN, TTC33, COL23A1, LAMA4

Column: 41598_2018_38057_MOESM3_ESM.xlsx-Sheet1-Unnamed_249
Caption: Dataset 2
Genes (39): KLHL23, PDE1C, SLC25A22, ANXA11, LENG9, FAR2, CLDN6, SRSF8, KCTD7, GOSR1, TMED10, ZNF514, OXNAD1, MAP3K13, ARHGAP8, UFSP2, GAL3ST3, EPHA4, ERC1, RPS6KC1, KLF13, PARD6A, TMEM141, GAN, TUSC3, COL6A3, MYO1B, POLR2L, RAD54L2, CPNE3, TAPT1, PNO1, UQCC1, FAM156A, CSTF2T, PEDS1-UBE2V1, MRTFA, INIP, FNDC3B

Column: 41598_2018_38057_MOESM3_ESM.xlsx-Sheet1-Unnamed_250
Caption: Dataset 2
Genes (37): KCTD8, SLC25A25, ATP7A, PCDHGA4, GGACT, PLXND1, DBX2, PTGR3, LTB, CLCN2, ATG14, ARL8A, SHROOM2, ARSA, MLLT1, SAP30L, ATF5, MLXIP, TMEM143, TSPAN13, PTGFRN, BCL2L2, RUFY1, TSHZ3, KLHDC1, MOB3B, SCGB2A2, SLC16A12, PSMD13, ZNF492, KLHL24, GPX1, KANK4, TUSC2, SYNE3, CCL5, CTAG1A

Column: 41598_2018_38057_MOESM3_ESM.xlsx-Sheet1-Unnamed_251
Caption: Dataset 2
Genes (36): DMC1, KBTBD13, GAL3ST4, MLLT3, RTKN2, ZNF773, SNRPD3, ABHD12B, FKRP, PDE1B, TMEM192, CNGB3, MUC7, DTX3L, LRRC10B, SLC34A2, SREK1IP1, ARL8B, ATF3, FAM133A, SYT12, MMAA, USP42, NXPH3, QRFPR, ARHGAP44, MVB12B, COL6A5, KIAA0408, RAB3D, ATAD2B, ATG13, KCTD9, SHISA2, DNM1L, HMGCR

Column: 41598_2018_38057_MOESM3_ESM.xlsx-Sheet1-Unnamed_252
Caption: Dataset 2
Genes (38): SLC66A2, PCDHGA3, ERLEC1, LHX9, PDE1A, ENTPD1, TRPA1, EID1, SCAPER, TMEM207, CHCHD6, ZNF512, COL25A1, ERC2, HELZ, ATP2C1, ZNF490, PDSS2, ATP6AP2, GBA1, PRRC2C, KBTBD12, ENKUR, SHISA9, TRABD2B, YTHDC1, CLSTN1, TIPRL, ELAPOR1, GABRG2, AFDN, SHROOM3, SYT11, CDCA4, MMAB, CDH18, PROS1, SRSF9

Column: 41598_2018_38057_MOESM3_ESM.xlsx-Sheet1-Unnamed_253
Caption: Dataset 2
Genes (38): GPX6, MLLT6, HUNK, EIF2S2, FCHO2, ETV1, CDH19, CR2, CDCA5, CLIP3, SLC16A10, YTHDC2, SLC60A1, UBQLNL, IL5RA, ARHGAP1, CLDN4, CMPK2, ABRAXAS2, EDIL3, PSTPIP2, LZTFL1, BUB3, ERFE, EPHA7, USP43, TRABD2A, ZPLD1, FAM186A, TSHZ1, LY6E, MGA, ATG12, SOS1, MAP3K12, OC90, CCDC57, CCDC93

Column: 41598_2018_38057_MOESM3_ESM.xlsx-Sheet1-Unnamed_254
Caption: Dataset 2
Genes (38): DISP2, CR1, OLIG2, ARHGAP5, PHACTR2, VSTM2A, BZW2, CST9L, TMEM209, LRRC58, TSHZ2, CCL3, SLC66A3, FAM216B, PCDHGA2, CLDN3, YJU2, BCL2L1, MGAT5, A1CF, GFOD1, PIK3AP1, FAM163B, GALNT6, SEL1L, AIPL1, CHCHD7, EPHA6, GRIA1, KSR1, TPRG1L, FOXJ3, HMGCL, NCKAP5L, DRAM1, GBP2, LIX1L, SHISA7
